Paper: PMC3669416 (part 8 of 10)
Source: Rummagene, which extracts columns of genes from supplementary tables. Genes are given as human symbols even where the study used another organism, and not in the table's order.

Column: pone.0064838.s001.xls-mHTT-HOXD9
Genes (226): AHR, AIRE, AKT1, ANXA7, APC, AR, ARHGDIA, ARID2, ARID4A, ATF3, ATR, ATXN3, BAG2, BARD1, BCL3, BCR, BICRAL, BIRC5, BMAL1, BRCA1, BRCA2, BRCC3, C1QBP, CAMKK2, CBX8, CCND1, CD4, CDC27, CDC37, CDC6, CDK2, CDK4, CDK5RAP2, CDK8, CDK9, CDKN1A, CDKN2A, CEBPB, CEBPZ, CFLAR, CHD1L, CHD3, CHEK2, COPS2, COPS5, CREB1, CREBBP, CTBP1, CTNNB1, DAPK1, DDX17, DDX21, DEK, DVL1, DZIP3, E2F4, EHMT2, EP300, ERH, EZR, FARSB, FAS, FASLG, FKBP8, FOXO1, FOXO3, FTH1, G3BP2, GAPDH, GAS7, GBA1, GIT1, GSK3B, GTF2F1, GTF2H4, GTF2I, H2AX, H3-3A, H3C1, H4C16, HABP4, HDAC1, HDAC2, HDAC3, HDAC4, HDAC5, HDGF, HNF4A, HNRNPC, HOXB9, HSP90AA1, HSPA4, HSPA5, IKBKG, IMMT, ING1, IRF3, IRS1, JUN, KAT2A, KAT2B, KAT7, KHDRBS1, KPNB1, LBR, LYL1, MAP3K8, MAPK1, MAPK8, MBD3, MDM2, MECP2, MED21, MLLT1, MORF4L1, MRE11, MSH6, MSX2, MTA2, MYC, MYCBP2, NCOA1, NCOR2, NEDD8, NFE2L2, NFKB1, NKX2-1, NKX3-1, NLK, NOL3, NONO, NR2E3, NR4A2, NRGN, NUDT21, ORC4, PA2G4, PABPC4, PARK7, PARP1, PCNA, PDIA3, PFDN1, PGR, PIAS2, PIAS3, PIDD1, PIN1, PKM, PLCG1, PLD2, PPARG, PPOX, PRKCI, PRKDC, PSMA3, PWP1, RAF1, RB1, RBBP4, RBBP5, RBBP7, RELA, RPA1, RPL22, RPS3, RPS6KA2, RPS8, RSF1, RUNX1, RYK, SAP130, SAP25, SAP30, SERTAD1, SH3GL2, SIN3A, SIRT1, SMAD1, SMAD3, SMAD4, SMARCA4, SMARCA5, SMARCAD1, SMARCB1, SMARCC1, SMN1, SP1, SP3, SPI1, SQSTM1, SUB1, SULT1E1, SUMO1, SUMO2, SUMO4, SYK, TAF12, TAF1B, TAF1D, TAF8, TELO2, TERF1, TERF2, TFCP2, TOPORS, TP53, TP53BP2, TRADD, TRIM27, TRIM32, TRRAP, TTI1, UBC, UBE2E2, UBE2L3, UBQLN1, UCHL5, VAV1, VIM, WDR5, XRCC4, XRCC5, XRCC6, YWHAQ, ZNF346

Column: pone.0064838.s001.xls-mHTT-C14ORF1
Genes (220): AIMP2, AKT1, ANXA1, APP, AR, ARID4B, ATM, AURKB, AXIN1, BABAM2, BIN1, BIRC2, BLM, BRCA1, BRD8, BTBD2, BTRC, CARM1, CASP8, CBL, CCND1, CCNE1, CDC14B, CDC20, CDC5L, CDK7, CDK9, CEBPB, CEBPD, CHD4, CSNK2A1, CSNK2B, CTNNB1, CUL1, DHX9, DNMT1, DPF2, E2F1, EEF1A1, EGFR, EP300, ERCC3, ESR1, ESR2, EWSR1, EZH2, FADD, FAF1, FAS, FOS, GADD45G, GNL3, GPS2, GRB7, GRK5, GSTP1, GTF2B, GTF2H1, GTF2I, H2AX, H4C1, HCFC1, HDAC1, HDAC4, HDAC5, HDAC9, HDGF, HIF1A, HMGB2, HNF4G, HNRNPC, HSP90AA1, HSPA4, ID2, IMMT, ING2, ITGB3BP, KAT2A, KAT2B, KDM1A, KLF13, KPNA2, LAMA4, LMO7, LRPPRC, LYAR, MAP3K14, MAPK3, MAVS, MBD3, MDM2, MDM4, MED21, MLLT1, MNAT1, MORF4L2, MPP3, MSH2, MSL2, MYOD1, NBN, NCOA1, NCOA2, NCOA3, NCOR1, NCOR2, NEDD8, NFKB1, NFKBIA, NONO, NOTCH1, NR0B2, NR1H2, NR2F1, OTUB1, PARP1, PCNA, PFDN5, PHF1, PIAS1, PIK3C3, POU1F1, POU2F1, POU3F2, PPP1CA, PPP2R5A, PRKDC, PRMT5, PSEN1, PSMC2, PSMD2, PSME3, RAG1, RALGDS, RAP1B, RBBP4, RELA, RHOA, RIPK1, RPA1, RPL23, RPLP1, RPS25, RPS8, RRN3, RTL8A, RUNX1T1, RUNX2, RUVBL2, RXRA, S100B, SAP130, SAP25, SAP30, SATB1, SET, SETD1A, SFN, SFPQ, SHC3, SIN3A, SIN3B, SMARCA5, SMARCC1, SMARCC2, SMARCE1, SMN1, SNCA, SND1, SP1, SPI1, SRC, SRRM2, SRSF5, STAT1, STAT3, STAU1, STUB1, SUMO1, SUMO2, TACC2, TADA1, TAF13, TAF15, TAL1, TBK1, TCF4, TELO2, TERT, TFDP1, THRA, TK1, TLE5, TNFRSF10B, TOP1, TOP2A, TOP2B, TP53, TP53BP1, TP53BP2, TP73, TRADD, TRIM27, TXN, UBC, UBE2I, UBE2L3, UBE2N, UBTF, USF1, USP2, VAV1, VDR, VIM, WAS, WDR33, XIAP, XRCC6, YWHAE, ZBTB9

Column: pone.0064838.s001.xls-mHTT-H3F3A
Genes (204): AKAP6, ANTKMT, ANXA7, ARHGAP17, ARRB1, ATF6B, ATF7IP, ATF7IP2, ATR, ATXN3, AXIN1, BANF1, BARD1, BAX, BAZ1A, BCL2L1, BCL3, BCOR, BID, BRCA1, CALM1, CARM1, CASP10, CBX5, CCDC106, CCNB1, CDC27, CDC42, CDC6, CDK1, CDK7, CDK9, CDKN1A, CDKN2A, CEBPB, CHD3, CHEK1, CHUK, CIAO1, COPS5, CREBBP, CSNK2A2, CSNK2B, CTCF, DAPK1, DDX5, DNMT1, E2F1, EEF1A1, EFNA1, EHMT1, EHMT2, EIF2AK2, EIF3E, EP300, ESR1, FAF1, FANCC, FOS, G3BP1, GABPA, GAPDH, GOT2, GPR37, GRIP1, H2AX, HBP1, HCFC1, HDAC1, HDAC2, HDAC3, HDAC4, HDAC5, HERPUD1, HIF1A, HMGA1, HNRNPK, HSF1, HSP90AA1, HSPA13, HSPA1A, HSPA4, HSPA5, IFRD1, IKBKB, IKZF2, IKZF3, ILF3, ING1, IRF1, JUN, KAT2B, KAT5, KDM1A, KRAS, LIG3, LRIF1, MAPK14, MBD2, MDM2, MED1, MKNK1, MPHOSPH6, MRE11, MSN, MTA2, MYB, MYC, MYOD1, NCOA1, NCOA3, NCOR1, NFKB2, NFYC, NGFR, NOTCH1, NR3C1, NRBF2, NTRK1, NUCLEOLIN, OGA, P4HB, PARP1, PCDHA4, PCNT, PHB1, PIAS1, PIAS3, PKM, PNRC2, POLR2A, PPP1CA, PRMT1, PRMT5, PSMA3, PSMC5, PSMD10, PTMA, PTTG1, RAD1, RAD23B, RANBP2, RBBP4, RBBP7, RDX, RELA, RPL23, RPL5, RPS15A, RPS6KA1, RUBCNL, RUNX1, RXRA, SAP130, SERPINB9, SET, SFPQ, SH3GL2, SIN3B, SKIL, SMAD2, SMAD3, SMARCA2, SMARCA4, SMARCB1, SMARCC1, SMARCC2, SMURF1, SNW1, SP1, SP3, SRC, SRF, SRSF5, SS18L1, SUDS3, SUMO1, SUMO2, SUMO3, SUMO4, SUPT3H, SUV39H1, SYNE2, TADA2A, TADA3, TAF15, TAF6, TBK1, THAP11, TK1, TNFRSF1A, TP53, TP53BP1, TP73, TRRAP, UBC, UBE2I, UCHL5, UGDH, VDR, WDR48, XRCC5, YWHAZ, ZNF76

Column: pone.0064838.s001.xls-mHTT-PTPRZ1
Genes (202): ACTC1, AKAP9, ANXA1, ANXA7, APC, APEX1, AR, ATF2, ATF3, ATM, BAG2, BAZ1B, BCL11A, BCL2, BRCA1, CALM1, CARM1, CASP2, CASP3, CBL, CBX5, CD101, CDK1, CDK4, CDK5RAP2, CDK7, CDK9, CDKN1A, CEBPD, CHCHD2, CHD4, CHUK, CLIP1, COPS2, COPS5, CREBBP, CSN2, CSNK1A1, CTNNB1, DDX5, DHX30, DNMT1, DNMT3B, EHMT2, EID1, EP300, EPAS1, ERH, ESR2, FBP1, FOXO1, GRB2, GTF2B, GTF2F1, GTF2I, H2AX, H3C1, HCFC1, HDAC1, HDAC2, HDAC3, HDAC4, HDAC5, HDAC9, HDGF, HERC3, HERPUD1, HMGA2, HNRNPC, HNRNPK, HOXA9, HSF1, HSP90AA1, HSPA1A, IGF1R, ING1, ING2, IRF5, JUN, KAT2A, KAT2B, KAT7, KDM1A, KHDRBS1, KLF1, KMT2A, KPNA4, LRIF1, MAD2L1BP, MAGED1, MBD3, MED17, MED21, MEF2C, MEF2D, MGMT, MORF4L1, MPHOSPH6, MTA2, MXD1, MYC, NCOA3, NCOA6, NFYB, NPM1, NR0B2, NR1H2, NR1H4, PA2G4, PAK1, PARP1, PDPK1, PEA15, PHB1, PIAS4, PIN1, PML, POLR2A, POU1F1, POU2F1, PPP1CA, PPP4C, PRKDC, PRMT3, PSMA1, PSMC2, PSMD11, PSME3, PTGS2, RARA, RASD2, RBBP5, RCC1, REST, RFWD3, RNF4, RPA1, RPL11, RPL13A, RPS6KA5, RTKN2, RUNX1T1, RUNX2, RUVBL2, SAP18, SETDB1, SH3GL3, SIRT6, SKI, SKP2, SMAD3, SMARCAD1, SMARCB1, SMARCE1, SMURF1, SNAPIN, SP1, SPTBN1, SRC, SRRM1, STAT1, STAT3, STUB1, SUMO1, SUMO2, SUMO3, SUMO4, SUZ12, TAB2, TADA2A, TAF10, TAF1A, TAF1B, TAF5, TAF5L, TBP, TFAP2A, TGIF1, TLE5, TNFAIP3, TNFRSF10A, TNFRSF1A, TOLLIP, TOP2B, TOPORS, TP53, TRIM28, TUBA1A, TUBG1, UBC, UBE3A, USP11, USP7, VDR, VHL, WRN, XRCC5, XRCC6, YWHAQ, YY1, ZBTB16, ZNF24

Column: pone.0064838.s001.xls-mHTT-POU5F1
Genes (195): ABL1, ACACA, AKT1, AMBRA1, ANXA3, APC, APOH, AR, ATF2, ATF3, ATM, ATR, BANF1, BCL3, BID, BLM, BMAL1, BRCA2, BRWD1, BTBD2, BTG1, BTRC, CASP4, CASP7, CBL, CBLC, CCDC106, CCND3, CD4, CDC42, CDC5L, CDK2, CDK4, CDK9, CDKN1A, CFLAR, CHAF1A, CHD3, CHD4, CHUK, COP1, CREB1, CSNK2B, CTBP1, CTNNB1, DACH1, DCTN1, DHX58, DNMT1, DOT1L, DVL2, EEF1A1, EHMT1, EMD, EP300, ESR1, FANCC, FBXW7, FOS, FOXO3, GATA1, GCM1, GNL3, GNL3L, GRIP1, H3C1, H3C6, H4C1, HDAC1, HDAC2, HDAC3, HDAC4, HDAC5, HDAC7, HIPK2, HMGB1, HNF4A, HNRNPK, HOXB7, HSPA1L, HSPA4, HSPA5, HSPD1, ILF2, ING2, IRS1, ITCH, KAT2B, KAT5, KDM5C, KHDRBS1, KLF4, KLF9, KPNA6, LUC7L, MAP1LC3B, MAP3K14, MAP3K5, MAPK14, MAPK8, MBD3, MBD4, MECOM, MED21, MED25, MORF4L2, MTOR, MYC, NCOA1, NCOR1, NEDD8, NFKB1, NFYC, NPM1, NR1H2, NR3C1, NR4A1, OGT, PAPOLA, PARK7, PAX3, PCM1, PECAM1, PKM, PML, POLR2A, PPARG, PPARGC1A, PQBP1, PRKCI, PRKCZ, PRKDC, PRKN, PSEN1, PSMC3, PSMD12, PTEN, PURA, PYGO2, RAP1A, RARA, RB1, RELA, RFC1, RICTOR, RPS3, RXRA, SAP130, SETD1A, SETD7, SH3GL3, SMARCA4, SMARCA5, SMARCB1, SMARCE1, SMC3, SNW1, SP1, SP3, SRC, SREBF2, SRRM1, SRRM2, STAT2, STK11, SUDS3, SUMO1, SUMO2, SUV39H1, TAF12, TAF1A, TAF1B, TAF4, TBP, TCEA1, TFCP2, TGIF1, THRA, THRB, TNFRSF10A, TP53, TP53BP1, TRRAP, TTI1, UBC, UBE2A, UBE2I, USO1, VDR, VHL, WDR5, XIAP, XRCC6, ZBTB7A, ZHX1

Column: pone.0064838.s001.xls-mHTT-CREBBP
Genes (179): AATF, ACADM, ACTA2, ADD1, ADNP2, ANXA1, ANXA7, AR, ARID4A, ATF1, ATF2, ATXN1, BANP, BCL11B, BECN1, BRCA1, BRMS1, CASP8, CASP9, CD4, CDC5L, CDH1, CDK8, CDK9, CEBPB, CHD4, CLIP1, CRADD, CREB1, CRIP1, CSNK2A1, CTBP1, CTCF, CTNNB1, CUL7, DCTN2, DEDD, DNMT3B, DPYSL4, EBF1, EEF1G, EHMT2, EP300, ERCC2, ESR1, ESRRA, ESRRG, ETS2, ETV6, EZR, FOXO1, FTSJ3, FUS, GADD45A, GATA6, GRIP1, GSK3B, GTF2B, H1-2, H3C1, H4C1, HBP1, HDAC1, HDAC5, HDAC9, HEY2, HMGA2, HMGB1, HOXC4, HSP90AA1, HSPA1A, HSPA4, HSPA5, IGF2BP1, IKZF1, ING1, ING2, IRF1, IRF2, JADE2, KARS1, KAT2B, KAT5, KAT6A, KDM1A, KDM5A, KMT2A, LMO4, LRIF1, LRPAP1, MAPK14, MBD2, MDC1, MEF2D, MGMT, MSH6, MYC, MYH9, NAGK, NCOA2, NCOA3, NCOR2, NDRG1, NEUROD1, NFE2, NFKBIA, NR3C1, NR4A1, NUCLEOLIN, PARP1, PCNT, PLAGL1, POLA1, POLR2A, PPP1CC, PRKDC, PSEN2, PSMA3, PTGES3, QTRT1, RAF1, RBBP4, RBM39, RELB, RNF34, RPL35A, RPS6KA2, RPS7, RRM2B, RUNX1, SFPQ, SIN3A, SIRT6, SKIL, SMAD2, SMAD3, SMAD7, SMARCA2, SMARCA4, SMC1A, SMN1, SP1, SP3, SRC, STUB1, SUMO1, SUMO2, SUMO4, TAF1, TAF13, TAF1B, TAF1C, TAF1D, TAF2, TAF4, TAF6, TARDBP, TELO2, TERF1, TERF2IP, TLE1, TP53, TP53BP1, TRAF2, TRIM24, TRIM32, UBC, USP7, VAV1, WAS, XIAP, YWHAE, YWHAQ, YWHAZ, ZBTB16, ZDHHC17, ZMYM2, ZNF746, ZWINT

Column: pone.0064838.s001.xls-mHTT-RAG1
Genes (166): ABL1, AIRE, ARHGDIA, ARID4A, ARR3, ASF1A, ATF1, ATF3, ATM, BAG1, BCL3, BHLHE41, BICRA, BID, CASP8, CBL, CBLC, CCND1, CCT5, CDK9, CDKN1A, CEBPB, CHD1L, CHEK1, CREB1, CREBBP, CSNK2B, CTNNB1, DAXX, DCTN2, DNMT1, DST, E2F1, EFEMP2, EMD, EP300, ESR2, ESRRB, FOS, G3BP2, GADD45A, GRB2, GSTM4, GTF2H4, H1-2, H2AC21, H2AX, H3C6, HDAC1, HDGF, HIF1A, HNF4A, HNRNPC, HSPA4, HSPA8, IKBKG, ING4, IRF2, ITGB3BP, KAT2A, KAT2B, KIAA0408, KLF5, KMT5A, KPNA6, MAPK8, MAPKAP1, MBD2, MBD3, MDM2, MED17, MEF2C, MGMT, MORF4L1, MYOD1, NCOA6, NEB, NKX3-2, NR2E1, NR4A2, NSD2, PABPC4, PAEP, PAPOLA, PARP1, PBX1, PDGFRB, PELP1, PGR, PIAS2, PIK3CA, PML, POU3F2, PPP1CA, PRKAA1, PRKDC, PRKRIP1, PRMT5, RAC1, RB1, RBM39, RELA, RELB, RFWD3, RNF185, RPL11, RPL22, RPS3, RPS6KA5, RUNX1, RXRA, RYK, SAT1, SATB1, SFN, SIRT1, SIRT2, SMAD3, SMARCA2, SMARCA4, SMARCC2, SMARCD2, SMURF1, SND1, SNRPN, SP1, SRC, SRRM2, SSB, STAT3, STAT6, STIP1, STUB1, SUMO1, SUMO2, SUMO3, TAF13, TAF1D, TAF9, TARDBP, TBP, TDG, TERF2, TGS1, THAP8, THRA, THRB, TNFAIP3, TNNT1, TOP2B, TP53, TPT1, TRIM28, TRIP4, TRRAP, TSC1, UBC, UBE2I, UNC119, WDR33, WDR5, XPC, XRCC5, XRCC6, XRN2, YY1

Column: pone.0064838.s001.xls-mHTT-CRMP1
Genes (164): AATF, ABCA1, ABL1, ANKRD2, AR, ARL3, ATF2, ATF4, BAIAP2L1, BCAP31, BRCA1, C1QBP, CACNA1C, CBX5, CCND1, CCNG1, CCT5, CDK2, CDKN1A, CEBPB, CFAP263, CHD1L, CHEK2, COPS2, CSTF2, CUX1, CYFIP2, DAPK1, DAXX, DCUN1D1, DNMT1, E2F1, EEF1A1, EP300, ESR1, ESRRG, EZH2, FEZ1, FKBP1A, FOXO3, GABRD, GADD45A, GAPDH, GRIP1, GSK3B, GTF2B, H2AC20, H2AX, H3C1, H4C1, HDAC1, HDAC2, HDAC3, HNF4A, HNF4G, HOXD4, HSPA1A, HSPA4, HSPA9, HSPD1, IKZF1, IRF7, ITCH, KANSL1, KPNA2, LIG3, LTF, MAP3K8, MAPK1, MAPK8, MAPT, MATR3, MCM2, MDM2, MEF2C, MSH2, MSX2, MTHFSD, MYC, NAP1L5, NBN, NCOA1, NFKB1, NFKBIA, NFYC, NGFR, NKRF, NOTCH1, NPM1, NR0B2, NRBF2, NUMB, OTUB1, PACSIN3, PAPOLA, PARP1, PCK1, PDIA3, PIDD1, PIN1, POLR2A, PPARG, PPARGC1A, PPP1CC, PPP2R2A, PRKCI, PRKDC, PSMD11, RASA1, RB1, RCC1, REL, RELA, RELB, RIPK1, SF1, SF3B1, SH3GL2, SH3KBP1, SIN3A, SIRT1, SKI, SMAD2, SMAD3, SMAD7, SMARCA2, SMARCC1, SMARCE1, SNW1, SOX2, SP1, SRC, SRCAP, SREBF1, SREBF2, SRRM2, STUB1, SUMO1, SUMO2, TAF13, TAF1B, TAF1L, TAF6, TAF7, TAL1, TBPL1, TERF1, THRA, THRB, TK1, TOP1, TP53, TP53BP1, TP53BP2, UBC, UBE2N, UCHL1, UCHL5, VDR, WDR5, XRCC6, YY1, ZMYM2, ZMYND11

Column: pone.0064838.s001.xls-mHTT-RB1
Genes (155): AGO1, AHR, AKT1, APOH, AR, ATG5, ATM, ATR, BAZ1A, BCL3, BCL6, BRCA1, BTRC, CALM1, CCND1, CDC27, CDC5L, CDK4, CDK7, CDKN1A, CHD3, COP1, CREB1, CRMP1, CSNK2A1, CSTF2, CTCF, CTNNB1, DPF2, EEF1A1, EIF2AK2, EMD, FARSB, FAS, FOSL1, FOXO4, FUS, GABPA, GRB7, H2AX, HCFC1, HDAC2, HDAC3, HDAC9, HDGF, HIC1, HMGA1, HSP90AA1, HSPA8, HUWE1, IKBKB, IKZF4, IQGAP1, IRF2, IRF8, JUN, KAT2A, KLF4, KMT2A, KPNB1, L3MBTL1, MAP3K14, MAPK8, MAPT, MED1, MEN1, MGMT, MMS19, MORF4L2, MSH6, MYC, MYCBP2, MYOG, NCOA3, NCOR1, NDRG1, NFKB1, NFKBIA, NONO, NOTCH1, NR2E3, NR4A1, ORC2, PAFAH1B3, PLAGL1, PLK3, POLR1G, POLR2B, POU1F1, POU5F1, PPARGC1A, PPID, PRMT5, PSMD2, PSMD4, RAF1, RAG1, RAN, RARA, RB1, RER1, REST, RUVBL1, RXRA, RYK, S100A8, SAP25, SERPINB9, SET, SIM2, SIRT1, SKI, SKIL, SKP2, SMAD1, SMAD3, SMARCA5, SND1, SNRPB2, SPAG9, SRC, SRF, SRRM1, STAT1, SUMO1, SUMO2, SUMO3, TAF10, TAF6, TAF9, TBK1, TBL1X, TBP, TCF12, TERF1, THRA, THRB, TLE1, TNFAIP3, TOP1, TOPORS, TP53, TP73, TRIM27, TRIM28, TRIP4, UCHL5, UNC119, USF2, VIM, XPC, YBX1, YWHAZ, YY1, ZBTB9

Column: pone.0064838.s001.xls-mHTT-CDK1
Genes (145): AGO2, AIRE, ATF7IP, ATG7, ATP23, ATRX, AURKA, BAZ1B, BRCA1, BRCA2, BRCC3, CALM1, CASP2, CASP4, CBFA2T2, CBL, CCNE1, CCT5, CDC73, CDK1, CFP, CHD4, CHUK, CLU, CREB1, CREBBP, CSNK2A2, CUL1, DAXX, DDX5, DIAPH3, EEF2, EFCAB6, EGR1, EID1, EIF2S2, EIF6, EP300, ESR1, EZH2, FAF1, FOXF2, FOXO4, GSK3B, GTF2A1, GTF2B, H3-4, H3C1, H4C1, HABP4, HCFC1, HDAC1, HDAC3, HDAC5, HES1, HES6, HIF1A, HOXB7, HSP90AA1, ID2, IKBKB, ILF2, ILF3, IRF8, KAT2A, KAT2B, KDM1A, KLF1, KLF8, KPNA2, MAGEA11, MAPK1, MDM2, MED25, MLLT1, NCOR1, NCOR2, NOL3, NR0B2, NR2E1, ORC3, OTUB1, PCNA, PIAS1, PIN1, PPA1, PPARG, PPARGC1A, PRDM2, PRKDC, PRKN, PSMD11, PSMD4, RAC1, RAD51, RANBP2, RARA, RBPJ, RNF20, RPS6KA3, RUVBL2, S100A8, SEPTIN5, SETD1A, SFPQ, SH3GL1, SIN3A, SKP2, SLTM, SLX1B, SMAD2, SMAD4, SMARCAD1, SMARCB1, SNW1, SOX2, SRSF10, SRSF5, STAT1, STUB1, SUMO1, SUV39H1, TADA2A, TAF4B, TAF9, TARBP2, TERF1, TFDP1, TGM2, THRB, TNFRSF10B, TNFRSF1A, TNNT1, TP53, TRRAP, UBC, UBTF, USP25, USP7, UTP14A, VAV1, XIAP, XRCC6, YBX1, YWHAQ

Column: pone.0064838.s001.xls-mHTT-PDIA3
Genes (136): ABL1, AIRE, AKT1, ARR3, AURKB, AXIN1, BCL11A, CALM1, CASP8, CD40, CDC27, CDC5L, CDK2, CDK8, CEBPB, CEBPD, CITED2, COP1, COPS2, COPS5, CREBBP, CSNK2A1, CSTF2, DDX5, DHX9, DLX2, DNMT3B, DRAP1, E2F1, EGFR, EP300, EPAS1, ESR1, FARSA, FOXO1, GTF2E1, HCFC1, HDAC1, HDAC5, HDAC9, HEY2, HIC1, HOXB4, HOXD10, HSF1, HSP90AA1, HTRA2, IRF9, KARS1, KAT2A, KDM1A, KLF13, KMT5A, LBR, LRIF1, MAP3K5, MAPK1, MDM2, MGMT, MNAT1, MSH2, MTA1, MYC, MYOD1, N4BP2, NCOA1, NCOR2, NFKB1, NFKBIA, NFKBIZ, NONO, NPM1, NR3C1, ORC6, PCNA, PDE1A, PHB1, PIK3CA, PIN1, POU2F1, PPARG, PPID, PPP4C, PRKAA1, PRMT1, PSMC3, PTPRA, RAN, RARA, RB1, RBBP5, RELA, RFC1, RPS6KB1, RRP8, RXRA, SEPTIN8, SERPINB9, SH3GL2, SMAD3, SMARCA2, SMARCA5, SMARCB1, SP1, SPAG9, SQSTM1, SRF, SRRM1, SSB, STAT1, STAT3, STK4, SUMO1, SUMO2, SUMO3, TACC2, TAF7L, TERF1, TERF2, TERT, TK1, TP53, TRADD, TRAF1, TTI1, TXN, UBC, UBR5, UBTF, UHRF2, VDR, VIM, WDR33, YWHAQ, YY1, ZMIZ2

Column: pone.0064838.s001.xls-mHTT-PLAT
Genes (136): ABCA1, ABL1, APC, ARRB2, ATXN3, AXIN1, BAG1, BAZ1A, BCL11B, BCL2L1, BMAL1, BRD4, CARM1, CBL, CDK1, CEBPD, CHD3, CHD4, CHD8, CHEK1, CITED2, COIL, COX17, CREBBP, CSNK2A2, CTBP1, CUL1, EEF1G, EIF2S1, EIF2S2, EP300, ESR1, ETS2, FADD, FOXO1, FOXO3, GADD45A, GADD45G, GATA1, GOT2, GSK3B, GTF2A1, GTF2I, H3-4, HABP4, HCFC1, HDAC1, HDAC2, HIF1A, HNF4A, HSP90AA1, HSPA4, HSPA8, HUWE1, IKBKB, IRF8, JUN, JUNB, KDM1A, KHDRBS1, KMT2A, LRIF1, MAP3K5, MED1, MORF4L1, MOV10, MTA1, MTOR, MTPN, NCOA1, NCOA2, NCOR2, NDRG1, NEDD8, NFKB1, NKRF, NKX2-1, NONO, ONECUT1, PADI4, PAK1, PHB1, PIAS3, PIN1, PPARGC1A, PPIL2, PSMA4, RAN, RB1, RELA, RPL11, RPL5, RUVBL1, RUVBL2, SETDB1, SIN3A, SIRT1, SMARCA4, SMARCAD1, SMC1A, SMN1, SNAPIN, SNW1, SNX6, SOX2, SP1, STAT3, SUMO2, SYK, TADA3, TBP, TCF3, TCF4, TCF7L2, TERF1, TERF2, TERF2IP, TERT, THRA, TNFRSF10A, TNNT3, TP53, TRIM28, UBC, UBE2N, UBE4B, UBQLN1, UNC119, USP7, WAS, XRN2, YBX1, ZBTB16, ZBTB4, ZHX1, ZNF24

Column: pone.0064838.s001.xls-mHTT-HOXD3
Genes (123): ABL1, ACD, AGO1, AHR, AKT1, AR, ASF1A, ATF3, ATXN7, BAG1, BRCA1, BRD8, CALM1, CARM1, CBX8, CCNB1, CCND1, CD40, CDK4, CDK8, CDK9, CDKN1A, CHAF1A, CHD4, CHUK, CREBBP, CUX1, DDX17, DHX9, DNAJA1, EEF1A1, EID1, EIF2S2, ERH, ESR1, EWSR1, EXOSC5, FOXO3, FOXO4, GADD45G, GATA4, H2AX, HDAC1, HDAC2, HDAC3, HGS, HIPK2, HTRA2, IKBKG, JUN, KAT2B, KAT6A, LIG4, LMO2, MAP3K8, MATR3, MCM2, MDM2, MDM4, MECP2, MED1, MED21, MEF2D, MTA2, MYC, NCOA3, NCOA6, NIPSNAP3A, NOP2, NR3C1, NR4A1, ORC2, PA2G4, PARP1, PDK1, PELP1, PLCG1, PPARGC1A, PRKN, PRKRA, PRMT5, PSMA3, PSMC5, PSMD11, PTOV1, PTPRO, RANBP2, RBBP4, RBBP7, RBPJ, RNF146, RNF185, RPL26, RPS3, RUNX1, RUVBL1, SCLT1, SENP3, SERBP1, SMAD4, SMARCA4, SMARCAD1, SMARCC1, STAT2, STAT6, STAU1, SUMO1, SYN1, TADA2A, TAF9, TDG, TERF2, TMPO, TNFAIP3, TOP2B, TP53, TPT1, UBC, VDR, VHL, XRCC5, XRCC6, ZBTB7A

Column: pone.0064838.s001.xls-mHTT-TP53
Genes (124): ABCA1, ABL1, ANXA1, AR, ASAP1, ATF4, ATM, ATXN3, BAG2, BAZ1B, BCL2, BCL3, BRCA1, CBX5, CCNC, CCNE1, CD40, CDC16, CDKN1A, CHD1L, CREBBP, CUL1, CUX1, DDX17, DDX21, DEK, DHX9, DVL1, E2F4, EEF1A1, EFCAB6, EHMT2, ESR1, ETV6, EZH2, FKBP1A, FOXO1, FOXO4, GBA1, GCM1, GIT1, H2AX, HACL2, HDAC1, HDAC3, HDAC4, HDAC5, HK2, HMMR, HNF4A, HSP90AA1, HTRA2, ING1, KAT2A, KAT8, KDM5A, KLF11, KMT2A, KPNA2, LRIF1, LRPPRC, MDC1, MKNK1, MT-ATP8, MYC, MYH9, NCOA1, NCOA6, NFE2L2, NFKBIZ, NONO, NOP53, NPM1, NR1H4, NR2E3, NR5A1, NUCLEOLIN, NUDT21, PARP1, PCK1, PELP1, PHB1, PIAS3, PKM, PPARG, PPP1CA, PRKCA, PRKDC, PSMC3, PTGS2, PTK2, RB1, RELA, RHEB, RNF4, RPL5, RPS8, RUVBL2, SAT1, SERPINH1, SKIL, SMN1, SP1, SREBF2, SRRM2, STAT1, STAT3, SUMO2, SUMO3, SUV39H1, TAF1, TAF2, TAF5L, TBP, TGS1, TK1, TRAF2, TRPV6, TSC22D3, UBC, WAS, XRCC4, XRCC5, ZHX1

Column: pone.0064838.s001.xls-mHTT-HMGB2
Genes (115): AKT1, AR, ARHGAP17, ATR, AURKB, BCL3, BRCA1, BTRC, CARM1, CASP6, CBX5, CCNH, CD40, CDC27, DCTN1, DDX17, DDX5, DHFR, DHX30, DHX9, DOT1L, DST, E2F1, EEF1A1, EGFR, EP300, EZH2, FAS, FOS, FOXO3, GAPDH, GATA4, GRIP1, H2AX, HDAC1, HDAC2, HDAC4, HDGF, HNRNPC, HOXC11, HSF1, HSP90AA1, HSPA4, IKZF4, IRF2, ITGB3BP, KAT2A, KAT2B, KAT5, KHDRBS1, KRAS, LYAR, MAGEA2, MAPK1, MAPT, MAVS, MGMT, MRE11, MSH2, MSH6, MSX2, MXD1, MYB, NBN, NCOA2, NCOA3, NCOR1, NFKB1, NFKBIA, NOTCH1, NPAS2, NR2E1, PAFAH1B3, PARP1, PCNA, PDX1, PLCG1, PPARGC1A, PRDM2, PRKAA1, PRKCI, PRKCZ, RAD23A, RAI1, RHOA, SERBP1, SERPINH1, SF1, SF3B1, SIRT6, SKI, SKP2, SMAD1, SMARCA2, SNCA, SNCAIP, STAT2, STUB1, STX5, SUMO1, TADA3, TAF7, TERF1, THRA, TK1, TLE1, TLE5, TOP1, UBC, UCHL1, UCHL5, USF1, YBX1, YWHAE, ZBTB16

Column: pone.0064838.s001.xls-mHTT-FCP1
Genes (112): ACTC1, ANTKMT, AR, ATR, BAIAP2L1, BID, BRCA2, BRF1, CARM1, CDC37, CDKN2C, CIC, COPS5, CREB1, CSNK2B, DBI, DDX17, DEK, DHX9, DNMT3B, E2F4, E4F1, EIF2S2, EMD, ERH, FOSB, FOXO4, GADD45A, GTF2F1, HDAC1, HDAC2, HDAC5, HDGF, HIPK3, HSP90AA1, HSPA4, IKZF3, ILF2, IRF2, IRF3, JUN, KAT2A, KLF16, KMT5A, MAPK3, MCM2, MDM2, MED25, MEF2C, MEF2D, MEN1, MXD3, MYCBP2, MYOD1, NAA15, NBN, NCOA1, NCOA3, NDRG1, NEDD8, NFKB1, NOP2, NR1H2, NR2F1, NR3C1, PARP1, PCDHA4, PCNA, PCNT, PIN1, POT1, POU2F1, PSEN1, PSMA3, RALBP1, RARA, RELA, RPS3, RPS6KB1, RUVBL1, SAP30, SETD7, SH3GL1, SH3KBP1, SKI, SMAD2, SMARCA4, STAT3, SUMO1, SUMO2, TADA1, TBK1, TDG, TFCP2, THRB, TMPO, TOP1, TRAF1, TSPYL1, TXN, UBC, UBR5, UTP14A, VDR, VHL, XRCC6, YBX1, YY1, ZEB1, ZMIZ1, ZMYND11, ZWINT

Column: pone.0064838.s001.xls-mHTT-TBP
Genes (100): ADD1, AHR, AKT1, ANXA7, APP, AR, ARMC1, ATM, BRD8, CBX5, CFLAR, CHD4, COIL, CUL1, DCTN1, DHX30, DPH1, EP300, ESR1, FKBP3, FOS, GADD45G, GRB2, GSK3B, H3C1, HDAC1, HDAC3, HDGF, HNRNPK, HSPA8, ID2, IKBKB, IMMT, IQGAP1, IRF5, IRF8, MAP3K5, MAPT, MAVS, MDM2, MECOM, MED1, MSH6, NAT10, NCOA3, NCOA6, NCOR1, NGFR, NR0B2, NR1H2, NR1H3, NR1H4, NR3C1, NUDT21, PCNA, PHF1, PML, POGZ, POLR2A, PPP1R13L, PPP4C, PRKCD, PRKCZ, PRKDC, PRKRA, PRMT5, PSMA3, PSMD4, PSME3, RARA, RB1CC1, RBM39, RPA1, RPS14, RPS6KA5, RXRA, SF3B1, SFPQ, SIRT3, SMAD3, SMAD4, SMARCA4, SMARCB1, SMC3, SP1, SSB, STUB1, SUMO1, SUMO2, TAF12, TBCD, THRA, TNNT1, TOP2A, TP53BP1, TRIP4, UBC, WRN, WT1, WWOX

Column: pone.0064838.s001.xls-mHTT-UNC119
Genes (104): ABL1, AIFM1, AIRE, AKT1, AR, ATXN7, BAG1, BCL3, BCL6, BRCA1, CABIN1, CASP1, CASP9, CCNA2, CDK8, CSNK2A2, CSNK2B, CTBP1, DDX21, DDX5, DNAJA1, DVL2, EP300, ESR1, ESR2, FBP1, FBXW7, FOXO1, GRB7, H3-3A, H3C1, H4C1, HDAC2, HDAC4, HDAC5, HES1, HIC1, HNRNPC, HSF1, IFRD1, IGF1R, ING1, IRF9, JUN, KCNE3, LAMA4, LMO7, MAPK8, MED1, MEF2D, MSX2, MTA1, MTA2, NAP1L5, NCF4, NCOA1, NCOA6, NCOR1, NCOR2, NONO, NPM1, NR1H4, NR4A1, PAFAH1B3, PELP1, PML, PPP1CA, PRMT5, PSMD2, PTK2, RBBP4, RELA, RFC1, RIPK1, RLIM, RNF38, RPL5, RPS14, RPS6KB1, SAP130, SERPINB9, SIRT1, SMAD4, SMAD7, SMARCA4, SMARCB1, SMARCC1, SNW1, SP1, SRY, SULT1E1, SUMO2, TAF10, TAL1, TERF1, TGIF1, TOP2A, TOPORS, TP53, UBC, VIM, YWHAZ, YY1, ZBTB16

Column: pone.0064838.s001.xls-mHTT-DNM2
Genes (100): ABCD3, ANXA1, ARRB2, ATM, AXIN1, BAG2, BRCA1, CAMK2G, CARM1, CASP2, CDK1, CDK7, CDK9, CDKN1A, CSNK2A1, CTNNB1, DAXX, DNAJA1, DNAJB1, EIF3F, EP300, ERCC6, ESR2, FOXO4, FXYD6, GABPA, GATA1, GTF3C2, GTPBP4, H2AX, H3-4, H3C1, H3C6, H4C1, HDAC1, HDAC5, HDGF, HEY2, HMOX2, HNF1A, HNRNPC, HSP90AA1, ING2, IRS1, KAT2B, KDM5C, KMT2A, MAPK1, MAPK9, MDC1, MED17, MED25, NCOA2, NCOR1, NCOR2, NFKBIA, NFYA, NPM1, NR0B2, PACSIN2, PARP1, PECAM1, POU5F1, PPA1, PPP2R5A, PRKG1, PSMA3, PTPRA, RFC1, RGS2, RUVBL1, RXRA, SENP3, SET, SH3GL3, SIN3A, SMAD3, SMARCA4, SMARCB1, SMYD2, SP1, SRC, SULT1E1, SYT1, TAF5L, TCF3, TFAP2A, TOPORS, TP53, TSC22D3, UBC, UBTF, UHRF2, USP7, VBP1, WWOX, YY1, ZBTB7A, ZFP36, ZMYND11

Column: pone.0064838.s001.xls-mHTT-HOXD10
Genes (95): ACTA2, AIRE, ANXA7, BAG5, BAZ1B, BRCA1, BRD2, CASP3, CDC37, CDH1, CDK2, CDK5, CEBPB, CHD4, CHEK1, CHEK2, COPS5, CSNK2A2, DDX5, DEK, DEPTOR, DVL1, EP300, EPHA3, GCM1, GRB2, GRIP1, GTF3C3, H4C1, H4C16, HABP4, HDAC1, HDAC2, HDAC7, HIC1, HMGB1, HOXB7, HSPA1A, IRF3, KAT2B, KDM1A, MAD2L1BP, MECP2, MORF4L1, MTA1, NCOA1, NCOR1, NCOR2, NDUFB9, NFE2, NFKBIA, NFYB, NOS3, NPM1, OTUB1, PAK1, PIAS2, PLAGL1, PML, PPP4C, PRKAA1, PRMT1, PSMC5, PURA, RB1, RGS2, RHEB, RIPK1, RPS3, RUVBL2, SERBP1, SF3B1, SIN3A, SIRT1, SKI, SMAD1, SMARCA4, SP1, SRC, STAU1, SUMO1, TADA2A, TBL1X, TBPL1, TELO2, THRA, THRB, TNIP2, TP53, TRIM28, UBC, VDR, YWHAE, YY1, ZCCHC10

Column: pone.0064838.s001.xls-mHTT-Unnamed_46
Genes (90): ABCD4, ACD, BAZ1B, BRF1, CASP4, CBX5, CDC16, CDK1, CPSF1, CREBBP, CTNNB1, CUL1, EBNA1BP2, EHMT1, EIF4EBP1, FOS, FOXM1, GABARAPL1, GSK3B, GTF2B, GTF2F1, GTF3C4, H2AX, H4C1, HDAC2, HGS, ILF3, IRF5, JUN, KAT2A, KDM1A, KMT2A, LRRK2, MAP3K14, MAP3K5, MBD2, MDM2, MED25, MORF4L1, MORF4L2, MRE11, MTOR, MYC, NCOA1, NCOR2, NEUROD1, NFYC, NR0B2, NUP98, OTUB1, PAK1, PCDHA4, PCNA, PKM, PRKCA, PRKDC, PRMT5, PRPF40A, RAC1, RELA, RPS3, RPS6, RRM2, RUNX1, SAP130, SCAPER, SIRT6, SKP2, SMARCA4, SMARCA5, SMARCB1, SNW1, SOX2, SP4, STAT2, SUMO2, SUPT7L, TP53, TRAF2, TRIM27, TRIM32, TRRAP, UBC, UBE2I, VIM, WRN, XRCC1, YWHAQ, ZBTB7A, ZFP36

Column: pone.0064838.s001.xls-mHTT-Unnamed_47
Genes (87): ABL1, AKT1, ATF2, BCR, BRCA1, BRCA2, BRD4, BRF2, CASP1, CASP6, CCNA1, CDC14A, CDC20, CDK2, COL9A2, CPSF2, CREBBP, DNMT1, EDF1, EIF3E, EMD, EP300, FN1, GAPDH, GRB7, GRK4, H2AC20, H3-4, HDAC3, HDAC4, HES1, HMOX2, HNF4A, HSP90AA1, JUN, KAT2B, KAT5, MAVS, MBD3, MCM2, MDM2, MED1, MFN1, MRE11, MYBL2, NCOA1, NCOA3, NCOR1, NFATC4, NFE2L2, NFKB1, NR2E3, NR3C1, OGT, PARK7, PDIA2, PDPK1, PHB1, PRKDC, PSME3, RAF1, RAN, RICTOR, RPS8, RUNX1, RUNX2, SAT1, SIN3A, SIRT1, SKP2, SMARCB1, SMURF1, SNX6, STK11, SUMO2, SUMO3, SYN1, TAL1, TERT, TLE1, TOP1, TP53, TRIM63, TRRAP, UBC, WDR48, YWHAZ

Column: pone.0064838.s001.xls-mHTT-Unnamed_48
Genes (85): ADD1, APC, AR, ARRB1, ATF7IP, BCL3, BMAL1, BRD2, CASP7, CDC20, CDH1, CDK2, CDK4, CDK8, CPSF3, CTTN, DHX9, DPF2, DYNC1H1, E2F4, EEF1A1, EGR1, EMD, EP300, EPS15, ESR1, ESRRA, ETHE1, FAS, FKBP4, GNL3, GSE1, GTF2E1, HDAC1, HDAC4, HLA-DRA, HUWE1, ID2, IRS1, KAT7, LYAR, MFN2, MGMT, MSH6, MSX1, MYC, MYOD1, NCOA2, NCOR1, NCOR2, NR4A2, PA2G4, PCBD1, PCNA, PGR, PIAS1, PLK3, POU5F1, PPARG, PRKCA, PRKCI, PTMS, RB1, RNF146, RPS10, RPS15A, RPS6, RXRA, SATB1, SIN3B, SLTM, SREBF1, STAT3, STUB1, STX5, SUPT3H, TAF11, TERT, THRB, TLE5, TRAF6, TUBG1, UBR5, XIAP, XRCC6

Column: pone.0064838.s001.xls-mHTT-Unnamed_49
Genes (84): ACACA, ANKRD24, APAF1, ARID4A, ASAP1, ATF7IP, BACH1, BCOR, BRD2, BRD4, C1QBP, CCDC124, CLU, COPS5, CREBBP, DPF2, EEF1G, EGFR, EMD, EP300, ESRRG, FANCC, GADD45G, GNL3, H4C1, H4C16, HBZ, HDAC2, HDAC5, HDGF, HIPK2, HNF1A, HOXD8, HSPA1A, IKBKB, ITCH, KAT2A, KAT6A, KHDRBS1, KIF1B, LAMTOR5, LYL1, MAGEA11, MAPK3, MYC, NAA15, NCOA3, NFYB, NR1H2, NR2F1, NR3C1, PARP1, PML, POLR2B, PRDX1, PSMC2, PTK2, RAF1, RARA, RBM5, RCHY1, RELA, RPS8, RUNX1, SIN3A, SIRT1, SMAD7, SP1, SP3, SPI1, SREBF2, SS18L1, SUMO2, SYK, SYT11, TAF1, TAF6, TOPORS, TP53, UBE2I, UBQLN1, UTP3, YWHAQ, YWHAZ

Column: pone.0064838.s001.xls-mHTT-Unnamed_50
Genes (85): ABL1, AR, ARID2, ARRB1, ATXN1, BCL11B, BCL3, CDKN2A, CHD4, CHEK1, CSTF2, DAPK1, DDX5, DGCR8, DNAJB1, DNAJB6, DOT1L, EIF4EBP1, ERH, ESR1, FANCC, FOXO1, GRB2, HBP1, HDAC1, HMGA2, KAT2B, KDM5C, MAPK1, MBD3L1, MEN1, MYB, NCOA6, NKX2-2, NOTCH1, NR0B2, NR1H3, NR4A1, NSD2, NUCLEOLIN, OPTN, ORC2, OSMR, OTUB1, PARK7, PDCD7, PDGFRB, PDPK1, PGR, POLA1, POU2F1, PQBP1, PSMD2, RAN, RARA, RB1, RDX, RHOA, RNF20, RUVBL1, RUVBL2, RXRA, SMAD3, SMARCC1, SMARCC2, SNW1, SP1, SPIB, SRRM1, STAT6, SUMO4, SUZ12, TAF7, TDG, TK1, TTI1, TUBA1A, UBC, UBE2I, UBR5, XRCC6, YWHAE, YY1, ZBTB16, ZEB1

Column: pone.0064838.s001.xls-mHTT-Unnamed_51
Genes (77): ANXA7, APEX1, AR, ATG14, ATM, ATXN3, BAG1, BIRC5, BRCA1, CBX5, CDKN2A, CEBPB, CITED1, CLOCK, CTCF, EIF6, ESR1, GTF2B, HCFC1, HDAC2, HDAC4, HECW2, HMGB1, HNF1A, HSPD1, JUN, JUNB, KARS1, KAT2A, KIF1B, KMT2A, MAPK14, MAPK8, MEF2C, MYH9, NAP1L5, NCOR2, NFKB1, NR1H4, NR3C1, NR4A2, ORC3, PA2G4, PCDHA4, PELP1, PGAM1, PIN1, POLR2B, PPP1CA, PRDM2, PTK2, RALBP1, RAN, RASA1, RFFL, RNF4, RPA1, RUNX1T1, SAP30, SF1, SMAD2, SMARCA2, SMARCA4, SMARCA5, SMARCC1, SNAPIN, SNW1, SPIB, SRC, SUB1, TGM2, TUBA1A, UBE2E2, UHRF2, WDR5, YWHAQ, ZNHIT1

Column: pone.0064838.s001.xls-mHTT-Unnamed_52
Genes (81): ATR, BAG1, BAZ1B, BRCA1, CBX8, CDC37, CDK2, CHEK1, CSNK2A1, DCTN2, DDX21, DPF2, EGFR, EP300, ESR1, ESR2, FARSB, GADD45A, GADD45G, GRB2, GSK3B, GTF2B, GTF2F1, H4C1, HDAC1, HDAC3, HDAC5, HIPK2, HSPA1A, IKZF1, ITCH, KAT5, KAT6A, KAT7, KHDRBS1, KLF4, LIG3, MAPK14, MDM2, MED21, MEF2D, MYC, NCOR1, NONO, NOTCH1, NR1H2, NR1H4, NR3C1, NR4A1, ORC4, PAK1, POU2F1, PSMA3, RARA, RB1, RNF34, SENP3, SFPQ, SIRT1, SMAD3, SMAD4, SMARCD2, SMN1, SMYD2, SRF, SUMO1, SUMO2, TADA3, TAF11, TERT, TK1, TNFAIP3, TPT1, TRIM24, TUBG1, UBC, USP42, XRN2, ZBTB9, ZNF24, ZNF668

Column: pone.0064838.s001.xls-mHTT-Unnamed_53
Genes (74): ARL15, ARRB1, BANF1, BAZ1B, BCL2, BID, BIN1, BRCA1, BTRC, CALM1, CD40, CDK8, CDKN1A, CITED2, DHX30, DHX9, E2F1, ESR1, ESR2, FTH1, GADD45G, GPR37, GTF2I, HDAC1, HDAC7, HIF1A, HLA-DRB1, IFNAR2, IGF2BP1, ING1, KAT2B, KLF1, KLF5, MAP3K14, MBD3L1, MDM4, MORF4L2, MYB, NCF4, NCOR2, NFYB, NLK, NPAS2, NR2E1, NR3C1, ORC6, PINK1, POLR2A, PPEF2, PPID, PRKDC, PRKN, PRMT5, RB1, RBBP5, RELA, RNF38, SAP30L, SMARCA4, SMARCC1, SMARCC2, SNIP1, SP1, SPI1, STAG1, SUB1, SUMO2, TBP, THRB, TK1, TOP2A, UCHL5, WDR33, ZMYM2

Column: pone.0064838.s001.xls-mHTT-Unnamed_54
Genes (75): APC, ARRB2, BARD1, BRCA1, BRCC3, BTRC, CARM1, CBFA2T2, CBX8, CCL18, CDH1, CEBPB, COPB2, DDX17, E2F1, E4F1, EPS15, GAPDH, GTF2A1, GTF2I, GTF3C2, H3C1, HDAC5, HIF1A, HLA-DRB3, HNF4A, HSPA4, HSPA5, KAT6A, KAT8, KDM5A, KLF4, LMO4, MAF, MAP3K5, MAPK1, MAPK14, MAPT, MECOM, MED1, MPHOSPH6, MTA1, MYB, MYCBP2, NCOR1, PHF12, PSMA3, PSMA4, RAF1, RB1, RPS6KA2, RXRA, SDHC, SIRT1, SMAD2, SMAD4, SMARCA4, SMARCAD1, SNW1, SOX4, SS18L1, SSB, SUMO1, SUMO2, SUMO3, TNFRSF1A, TP53, UBC, UBE2L3, UBE4B, UHRF2, USP9Y, VDR, XRCC5, YWHAQ

Column: pone.0064838.s001.xls-mHTT-Unnamed_55
Genes (68): ABL1, ADH5, ANKRD24, ANXA1, APBB1IP, ARHGDIA, BTBD2, CDC73, CDK7, CITED1, COPS5, CTCF, CTNNB1, DDX21, DEAF1, EEF1A1, EP300, ESR1, FANCC, GRIP1, GTF2A2, GTF3C3, H3-3A, H3C1, HDAC3, HIF1A, HLA-DRB4, HSPA1A, IKZF1, LDB1, MAPK3, MAPT, MDH1, MDM2, MED1, MEN1, METAP2, MTA2, NBN, NCOR1, NCOR2, NPM1, NR4A2, NUP98, PIN1, PRKDC, PTMA, PTPRZ1, RAD51, RB1, RBBP4, RBBP5, RCHY1, SERPINB9, SETDB1, SMAD3, SOX2, SP1, STAT1, TAF1, TFAP2A, TP73, UBC, UBE2I, VAV1, XRCC4, XRCC6, ZBTB7B

Column: pone.0064838.s001.xls-mHTT-Unnamed_56
Genes (68): APAF1, AR, ARID4A, BACH1, BAZ1A, BCAP31, CCT5, CDK4, CDKN1A, CITED2, CREB1, CREBBP, DAXX, DEDD2, DMXL1, EFNA1, EP300, GNL3L, GSK3B, GTF3C4, H3C1, HDAC4, HLA-DRB5, HNF4A, HNRNPK, IGF2BP1, IQGAP1, KPNA2, KPNB1, L3MBTL1, MAPK3, MDM2, MGMT, MNAT1, MTA1, NCOA3, NKX3-2, PHF1, PIAS2, POLR2A, PPP1CA, PRKRA, QRSL1, RAF1, RANBP2, RBBP7, REL, RNF4, SMAD1, SMARCC1, SMARCC2, SNW1, SPI1, SREBF1, STAT3, SUZ12, SYT11, TAF1B, TCF3, TDG, TOP2B, TXN, UBC, UBTF, USF1, WRN, YWHAQ, YY1
